Gene lists read by software from the paper's tables and supplementary files (Rummagene). Names were converted to human gene symbols, whatever the organism studied; row order is not kept.

Genes (10): CCL2, CD163, CD68, CD80, GAPDH, HAVCR1, ICAM1, LCN2, MCAM, MRC1
Column: 41598_2025_25477_MOESM1_ESM.pdf-7-Gene

Paper: PMC12644692
